Gene lists read by software from the paper's tables and supplementary files (Rummagene). Names were converted to human gene symbols, whatever the organism studied; row order is not kept.

Genes (6): CRY1, BMAL1, NR1D1, PER1, CLOCK, NPAS2
Column: ijms-25-10445.nxml-Table_2-Unnamed_0; ijms-25-10445.nxml-Table_3-Unnamed_0

Paper: PMC11476465
